Paper: PMC3904785
Source: Rummagene, which extracts columns of genes from supplementary tables. Genes are given as human symbols even where the study used another organism, and not in the table's order.

Column: v1.xml-Table_3-Gene
Genes (5): CRADD, MAP3K7, PRKCA, SYK, TLR4

Column: v1.xml-Table_4-Gene_1
Genes (9): CD2, F13A1, IL5RA, LRPPRC, MAP3K7, PPP3CA, PTK2, PTK2B, TXN

Column: v1.xml-Table_4-Gene_2
Genes (8): CRADD, F13A1, GNAQ, HNF1A, IL7, ITGAL, PIK3C2G, SMAD3

Column: v1.xml-Table_5-Gene_1b
Genes (5): IFNAR1, IFNG, IL1A, IL22RA2, STAT1

Column: v1.xml-Table_5-Gene_2
Genes (5): IFNAR2, IFNGR1, IL1B, IL22, STAT4
